Paper: PMC6579872
Source: Rummagene, which extracts columns of genes from supplementary tables. Genes are given as human symbols even where the study used another organism, and not in the table's order.

Column: cmar-11-5425.nxml--Up-expressed_exosomal_miRNAs
Caption: RB1, ITCH, ACTR1A, SP1, and CNOT6L. PTEN exhibited the highest node degree (degree =79) (**Table 2**)  Hub genes identified in the protein–protein interaction networkGene symbolPTENCCND1CALM2CDKN1ASTAT3RB1ITCHACTR1ASP1
Genes (9): ACTA1, BCL2, BTRC, CCND1, KRAS, MAP2K1, NRAS, PTEN, XPO1

Column: cmar-11-5425.nxml--Unnamed_2
Genes (9): ACTR1A, CALM2, CCND1, CDKN1A, ITCH, PTEN, RB1, SP1, STAT3
